Paper: PMC11504366
Source: Rummagene, which extracts columns of genes from supplementary tables. Genes are given as human symbols even where the study used another organism, and not in the table's order.

Column: biomedicines-12-02243.nxml-Table_2-Cell_Types
Genes (9): IDO1, PTGES2, HMOX1, BCL2, TGFB1, NQO1, IL10, TNFAIP6, GAPDH
